Source: Rummagene, which extracts columns of genes from supplementary tables. Genes are given as human symbols even where the study used another organism, and not in the table's order.

Genes (8): STIM1, STIM2, TRPC1, TRPC3, TRPC4, TRPC5, TRPC6, TRPC7
Column: 41598_2020_Article_63677.nxml--Target
Caption: targeted genes in pmLF was analyzed by real time PCR as previously described30. Briefly, **1**  Primer pairs used for amplification of quantitative RT-PCR fragmentsSTIM1STIM2Orai1Orai2Orai3TRPC1TRPC3TRPC4TRPC5TRPC6TRPC7β-actin

Paper: PMC7176639
